Gene lists read by software from the paper's tables and supplementary files (Rummagene). Names were converted to human gene symbols, whatever the organism studied; row order is not kept.

Genes (13): CLRN1, GJB2, KCNQ1, LHFPL5, MSRB3, OTOF, PJVK, SLC17A8, SLC26A4, TMC1, USH1C, USH1G, WHRN
Column: v1.xml-Table_1-Therapeuticgene

Paper: PMC7939749
